Paper: PMC4255313
Source: Rummagene, which extracts columns of genes from supplementary tables. Genes are given as human symbols even where the study used another organism, and not in the table's order.

Column: humu0035-0045.nxml--Molecular_Diagnosis
Genes (9): HSD17B4 RNF216 SACS SYNGAP1 PMM2 RAB3GAP1 SETX PLA2G6 KCTD7
